Paper: PMC8515919
Gene lists read by software from the paper's tables and supplementary files (Rummagene). Names were converted to human gene symbols, whatever the organism studied; row order is not kept.

Column: NIHMS1746304-supplement-3.xlsx-nBCC3_Cluster3_markers-gene
Caption: toward SCC transcriptomic enrichment (Figure 2B). Among BCC-RMpos clusters, cluster 3 (1058 top-enriched genes; **Table S2**)
Genes (1041): AAMP AASDHPPT AATF ABCE1 ABCF2 ABI1 ABRACL ABT1 ACBD6 ACP1 ACSL1 ACSL3 ACTL6A ACTN1 ADH5 ADI1 ADISSP ADSL ADSS2 AEN AHSA1 AIMP1 AIMP2 AIRIM AK2 AK6 AKAP9 AKR1A1 ALDH3A2 ALG3 ALG5 ALKBH2 ANAPC11 ANAPC16 ANAPC5 ANKRD11 ANP32A ANP32B AP1S1 AP1S2 AP2M1 APEX1 APMAP APOE APP APRT AREG ARF6 ARGLU1 ARHGEF2 ARID4B ARL5A ARL6IP4 ARL6IP5 ARL6IP6 ASAH1 ASF1A ASH1L ASNS ATAD1 ATF1 ATF4 ATF5 ATG3 ATIC ATL2 ATP1A1 ATP1B3 ATP5F1B ATP5F1C ATP5F1D ATP5F1E ATP5MC1 ATP5MC2 ATP5MC3 ATP5ME ATP5PB ATP5PF ATP5PO ATP6V0B ATRX ATXN10 AZIN1 B3GAT3 BACE2 BAG1 BANF1 BARX2 BCAS2 BCCIP BCLAF1 BDP1 BEX2 BIK BOD1 BOP1 BRD2 BRI3 BRIX1 BSG BTF3 BTF3L4 BTG3 BUD23 BYSL BZW2 C12orf57 C12orf75 C1QBP C1orf174 CA12 CACYBP CAMK2N1 CAMLG CAPN2 CASC3 CAV1 CAV2 CBR1 CBX1 CBX3 CCAR1 CCDC12 CCDC47 CCDC59 CCDC66 CCDC91 CCNB1IP1 CCND1 CCT2 CCT3 CCT4 CCT5 CCT6A CCT7 CCT8 CD46 CD82 CD9 CD99 CDC123 CDC42EP1 CDK4 CDKN2A CEBPB CEBPZ CFAP20 CFAP298 CFDP1 CHD9 CHTOP CIAO2B CIB1 CIRBP CKAP4 CKS1B CLK1 CLNS1A CLPP CMPK1 CMSS1 CNBP CNIH1 CNIH4 CNOT7 CNPY2 COMMD3 COMT COPS3 COPS5 COPS8 COPS9 COPZ1 COX4I1 COX6A1 COX7A2L COX7C COXFA4 CPNE1 CPSF6 CRK CSDE1 CSNK1A1 CUTA CWC15 CXADR CXCL8 CYB5A CYB5B CYC1 CYCS CYGB CYP1B1 CYSTM1 DAD1 DAZAP1 DBI DBN1 DCAF13 DCTPP1 DCUN1D5 DDR1 DDX1 DDX18 DDX21 DDX24 DDX39A DDX46 DDX5 DDX54 DDX56 DEGS1 DENND10 DGUOK DHRS3 DHX15 DHX36 DHX9 DKC1 DLX2 DMAC1 DNAJA1 DNAJA3 DNAJC19 DNAJC2 DNAJC8 DNASE2 DNPEP DNTTIP2 DOHH DPP4 DPY30 DUSP10 DUSP12 DUSP23 DUSP6 EBNA1BP2 EBPL ECH1 ECHDC1 EEF1A1 EEF1B2 EEF1D EEF1E1 EEF2 EFNA1 EFNB1 EFNB2 EGFR EGR1 EGR2 EI24 EID1 EIF1 EIF1AX EIF2A EIF2S1 EIF2S2 EIF3A EIF3D EIF3E EIF3G EIF3I EIF3J EIF3L EIF4A1 EIF4A2 EIF4A3 EIF4EBP1 EIF5A EIF5B ELAVL1 EMC8 EMP2 EMP3 ENAH ENC1 ENO1 ENOPH1 ENSA ENY2 EPCAM EPRS1 ERBB2 ERH ERP29 ESD ESF1 EVA1A EXOSC8 EZR F12 F2R F2RL1 FAM110B FAM133B FAM174C FARSA FASTKD4 FBL FBXO21 FBXO7 FGFBP1 FHL2 FKBP4 FOS FSCN1 FTH1 FUS FXR1 FZD6 G3BP1 GADD45A GADD45G GADD45GIP1 GAPDH GAR1 GCLC GCLM GDI2 GGA1 GGNBP2 GGPS1 GJB2 GJB3 GJB6 GLOD4 GLRX3 GLRX5 GNG12 GNL2 GNL3 GPATCH4 GPBP1 GPNMB GPR87 GPX1 GPX4 GRSF1 GSPT1 GTF2F2 GTF3A GTF3C6 GTPBP4 H2AZ1 H3-3A H3-3B HAX1 HDAC2 HDGF HDHD5 HES1 HEXB HINT1 HMGA1 HMGB1 HMGB3 HMGN1 HMGN2 HMGN3 HNRNPA0 HNRNPA1 HNRNPA2B1 HNRNPAB HNRNPC HNRNPD HNRNPDL HNRNPF HNRNPH1 HNRNPH3 HNRNPK HNRNPM HNRNPR HNRNPU HOOK2 HR HSD17B10 HSP90AA1 HSP90AB1 HSPA4 HSPA8 HSPA9 HSPBP1 HSPD1 HSPE1 HSPH1 HTATSF1 IDH3B IER3 IER5 IFI16 IFNGR1 IFNGR2 IFT20 IGF2BP2 IGFBP7 IK IL23A IL6R ILF2 IMP3 IMP4 IMPDH2 INHBA INSIG2 INTS10 IRF1 IRF2BP2 IRF2BPL IRX4 ISCU ITGA5 ITM2B JTB JUN KARS1 KHDC4 KIAA0040 KIF5B KLF10 KLF6 KLF7 KLHL21 KMT2E KPNA2 KPNB1 KRT14 KRT15 KRT5 KRT75 LAGE3 LAMTOR4 LAPTM4A LAPTM4B LARS1 LDHB LGALS7B LITAF LMNA LMO4 LRIF1 LRRC47 LRRFIP1 LSM2 LSM4 LSM5 LSM7 LTAP1 LTBP3 LTV1 LUC7L2 LUC7L3 LURAP1L LYAR MAGED2 MAGOH MAL2 MALSU1 MARCKS MAT2A MBIP MCMBP MCRIP1 MDH1 MDH2 MEAF6 MED17 MED4 METAP2 METTL5 MGST1 MGST3 MICOS10 MIF MORF4L1 MPC2 MPHOSPH10 MRFAP1 MRPL1 MRPL13 MRPL14 MRPL15 MRPL18 MRPL19 MRPL2 MRPL20 MRPL22 MRPL24 MRPL3 MRPL32 MRPL34 MRPL4 MRPL42 MRPL52 MRPL55 MRPL9 MRPS18B MRPS21 MRPS23 MRPS26 MRPS30 MRPS34 MRPS35 MRPS6 MRPS9 MRTO4 MT-ND2 MT1X MT2A MTAP MTCH2 MTDH MTHFD2 MYC MZT2B N4BP2L2 NAA15 NAA25 NACA NAE1 NAP1L1 NARS1 NASP NCBP2 NCOA7 NCOR1 NDFIP1 NDN NDUFA5 NDUFA9 NDUFAB1 NDUFAF2 NDUFAF4 NDUFB10 NDUFB2 NDUFB6 NDUFB7 NDUFB8 NDUFB9 NDUFC1 NDUFS3 NDUFS6 NDUFS7 NDUFS8 NELFCD NENF NET1 NFE2L2 NFIB NGDN NHP2 NIFK NIP7 NIPSNAP2 NKTR NME1 NME7 NOB1 NOC2L NOL11 NOL7 NOLC1 NONO NOP16 NOP2 NOP56 NOP58 NPM1 NPM3 NR3C1 NRP2 NSA2 NSG1 NSL1 NSUN5 NT5C3A NUCKS1 NUCLEOLIN NUDC NUDCD2 NUDT3 NUPR1 NXT1 OAZ1 OCIAD1 OCIAD2 ODC1 OGDH OLA1 ORC4 ORMDL1 PA2G4 PABPC1 PAFAH1B3 PAICS PAIP1 PAK1IP1 PAPSS1 PARK7 PARL PARP1 PAWR PCBP2 PCMT1 PCNA PCNP PDCD2 PDCD5 PDCD7 PDCL3 PDE4B PEBP1 PEDS1 PELP1 PES1 PFDN2 PFDN4 PFDN5 PFN2 PGK1 PGRMC1 PGRMC2 PHAX PHB1 PHB2 PHF14 PHF20 PHF5A PHGDH PIM1 PIM3 PITHD1 PITPNB PKM PLEKHF2 PLK2 PLP2 PLRG1 PNISR PNN PNO1 POLD2 POLE4 POLR1D POLR1F POLR2C POLR2E POLR2F POLR2G POLR2J3 POLR2K POP7 PPA1 PPA2 PPIA PPIG PPIL4 PPM1G PPP1CC PPP1R10 PPP1R14B PPP1R14C PPP2R2A PPP3CA PPT1 PRCC PRDX1 PRDX2 PRDX3 PRDX4 PRDX6 PRKRA PRMT1 PRPF19 PRPF3 PRPF38B PRPF40A PRRC2C PRXL2A PSAP PSAT1 PSMA3 PSMA4 PSMA7 PSMB5 PSMB8 PSMD7 PSME1 PSMG1 PSMG3 PSPH PTBP1 PTGES3 PTMA PUF60 PUM3 PWP1 PXDC1 PYCR1 PYGB PYURF QDPR RAB18 RAB34 RAB38 RABGGTB RAC3 RACK1 RAD23A RAD50 RAE1 RAN RANBP1 RBBP4 RBM17 RBM25 RBM39 RBM8A RBMX RBP1 RBX1 RCL1 RCN2 REL REST RHEB RIOK1 RIOK2 RNASET2 RND3 RNF126 RNF145 RNF187 RNF7 RNPS1 RO60 RPAIN RPF2 RPIA RPL10 RPL10A RPL11 RPL13 RPL14 RPL19 RPL22 RPL22L1 RPL23A RPL3 RPL30 RPL32 RPL35A RPL36A RPL38 RPL39 RPL4 RPL41 RPL5 RPL6 RPL7 RPL7L1 RPL8 RPL9 RPLP0 RPS15 RPS15A RPS17 RPS19BP1 RPS2 RPS20 RPS24 RPS25 RPS3 RPS3A RPS4Y1 RPS5 RPS6 RPS7 RPS8 RPSA RRP1 RRP15 RRP9 RRS1 RSF1 RSL1D1 RSL24D1 RSRC2 RSRP1 RTF1 RTN3 RTRAF RUVBL1 RWDD1 S100A10 S100A14 S100A4 S100A6 SAFB SAFB2 SARAF SBNO1 SCAMP3 SCO2 SCP2 SDC1 SDC4 SDCCAG8 SDHB SDHC SEC62 SEC63 SEMA4B SERBP1 SERF2 SERPINB5 SF1 SF3A3 SF3B2 SF3B6 SFPQ SGK1 SIAH1 SINHCAF SIVA1 SLBP SLC20A1 SLC25A33 SLC25A5 SLC2A1 SLC38A1 SLC38A2 SLC39A1 SLC3A2 SLC4A7 SLC7A5 SLIRP SLTM SMARCA4 SMARCA5 SMARCB1 SMARCC1 SMARCE1 SMC3 SMOX SMS SNAI2 SNAPC1 SNRNP40 SNRNP70 SNRPA1 SNRPB SNRPB2 SNRPC SNRPD1 SNRPD2 SNRPD3 SNRPE SNRPF SNRPG SNU13 SNW1 SNX2 SOCS2 SOD1 SON SOSTDC1 SOX11 SOX4 SOX9 SPART SPCS1 SPG21 SREK1 SRI SRM SRP9 SRPRB SRRM1 SRSF10 SRSF11 SRSF2 SRSF3 SRSF6 SRSF7 SSB SSBP1 SSPN SSRP1 SSU72 ST13 STIP1 STMN1 STOM STOML2 STRAP STUB1 STX3 SUB1 SUGT1 SUMO1 SUMO2 SUMO3 SVIL SYNCRIP SYNE2 TAF1B TAF1D TAF7 TAGLN2 TARS1 TATDN1 TBCA TBCB TCEA1 TCERG1 TCP1 TDG TECR TENT5A TERF2IP TFAM TFAP2A TFAP2C TFB2M TGIF1 TGS1 THBD THRAP3 TIMM13 TIMM17A TIMM44 TIMM8B TIMM9 TINCR TIPARP TKT TLCD3A TMA7 TMCO1 TMED2 TMEM123 TMEM147 TMEM14B TMEM183A TMEM33 TMEM70 TMSB4X TMX2 TNFRSF12A TNFSF10 TNPO1 TOMM20 TOMM22 TOMM40 TOMM7 TOPORS TPM1 TPR TRA2B TRAP1 TRAPPC4 TRIB3 TRIM27 TRIM29 TRMT10C TRMT112 TRMT6 TSC22D1 TSEN15 TSN TSPO TSR1 TTC1 TTC19 TTC3 TUBA1A TUBA1B TUBA1C TUBA4A TUBB TUFM TXNL4A TXNRD1 U2SURP UBA3 UBE2D2 UBE2I UBE2V2 UBE3A UPF3A UQCRC1 UQCRH UTP11 UTP18 UTP4 UTP6 UXS1 VCPKMT VDAC1 VDAC3 VIM VMA22 VPS35 VPS72 VSNL1 WDR43 WDR45B WDR46 WDR74 WNK1 XRCC5 XRCC6 XRN2 YARS1 YBX1 YBX3 YRDC YTHDF2 YWHAE YWHAG YWHAZ YY1 ZC3H13 ZC3H15 ZCCHC7 ZCRB1 ZFAND1 ZFP36L1 ZFP36L2 ZFR ZNF22 ZNF354A ZNF503 ZNF511 ZNF706 ZNG1A ZNHIT1 ZNHIT3 ZPR1 ZSCAN18

Column: NIHMS1746304-supplement-3.xlsx-nBCC3_Cluster4_markers-gene
Caption: toward SCC transcriptomic enrichment (Figure 2B). Among BCC-RMpos clusters, cluster 3 (1058 top-enriched genes; **Table S2**)
Genes (533): ABHD17B ABHD5 ACAA1 ACADVL ACOT9 ACOX1 ACP7 ACTB ACTG1 ACTN4 ACTR2 ACTR3 ADAM10 ADAM8 ADGRF1 ADIRF ADM ADRB2 AFDN AGPAT2 AKAP12 AKR1B1 AKR1C1 ALDOA ALOX12B ALOXE3 AMOTL1 AMOTL2 AMPD3 ANKRD13A ANKRD37 ANXA1 ANXA11 ANXA3 ANXA5 ANXA7 APOBEC3A APOBEC3B ARF3 ARF4 ARHGDIA ARID5B ARL5B ARLN ARPC1A ARPC1B ARPC2 ARPC3 ARPC4 ARPC5L ARRDC1 ARRDC4 ATP11B ATP5F1A ATP6V1D AVPI1 BAZ1A BDH1 BMAL2 BNIP3L BTG1 BZW1 C15orf62 C19orf33 C1orf116 C1orf21 C6orf132 CA2 CALD1 CALM2 CALR CANT1 CAP1 CAPN1 CAPZB CARHSP1 CAST CBLC CBX6 CCDC50 CCDC71L CCNG2 CD2BP2 CD47 CD59 CD63 CD68 CDC42SE1 CDC50B CDCP1 CDK7 CEACAM6 CEBPD CERS3 CFAP251 CFL1 CFLAR CHAC1 CHIC2 CHMP1B CHMP2A CHMP4C CHST2 CLDN4 CLDN7 CLTB CMAS CNFN CNKSR1 CNN2 CNN3 COL17A1 COL6A1 COL6A2 COPB1 CORO1B CPEB4 CRB3 CRCT1 CREG1 CSTA CTDSP2 CTSL CYB5R1 CYP27B1 DAPK3 DBNL DCUN1D3 DENND2C DESI1 DHRS9 DIAPH1 DNAJC5 DRC9 DSC2 DSC3 DSG1 DSG3 DUSP1 DUSP14 DUSP5 DYNLL1 DYNLT3 ECM1 EDEM1 EDN1 EHD2 EHD4 EHF EIF2AK2 EIF3F EIF4G2 EIF6 ELK3 ELL2 ELOVL1 ELOVL7 EPHB3 EPHX3 EPN3 EPS8L1 EPS8L2 ERCC1 EREG ERO1A ERP44 ERRFI1 ETS1 EVA1B FAM25A FAM89A FBRS FBXO3 FCHSD1 FLNB FRMD4B FTL FUOM FXYD5 GABARAPL2 GANC GBA2 GBP1 GGCT GK GLIPR1 GLTP GMPPB GNA15 GOLGA7B GOLM1 GPRC5A GPSM1 GPX3 GRAMD2B GRB2 GRHL1 GRN GRPEL2 GSTO1 H2AJ HBEGF HCAR2 HCAR3 HEBP2 HECTD1 HEPHL1 HERC4 HERC6 HK2 HLA-C HLA-E HLA-F HMG20B HMGCS1 HMOX1 HOPX HPSE HS3ST1 HSPA5 HSPB1 IFI27 IFI6 IFITM3 IGFBP3 IL13RA1 IL13RA2 IL1R2 IL1RN IL32 IL33R IL36G IL36RN IL6ST ILRUN IMPA2 IRF6 IRF7 IRX2 ISG15 ISG20 ITGA2 ITGB1BP1 ITPKC ITPRID2 ITSN2 IVL JUP KAT2B KATNBL1 KCTD11 KIF13A KIF13B KIFC3 KLK10 KRT6C LAMB3 LAMC2 LBH LCE1C LCE3A LCE3D LCE3E LGALS3 LIMA1 LPIN1 LRP10 LSM14A LY6D LY6E LYPD5 LYRM1 MANF MAOA MAP1LC3B MAP2K3 MAP3K8 MAPK13 MARCKSL1 MED13 MED8 METRNL MFSD12 MGLL MMP1 MMP10 MMP24OS MMP3 MMP9 MOB1A MPZL3 MREG MSN MT-CO1 MT-CO3 MT-ND5 MX1 MXD1 MYL12A MYL12B MYL6 MYO10 MYO1B MYO6 MYO9B NAGK NDRG2 NECTIN2 NEDD4L NFKBIZ NIBAN2 NOP10 NPR2 NR1D1 NUCB1 NUCB2 OAS1 OAS3 OASL ORMDL2 OSBPL1A OSER1 OSMR OSTF1 OXSR1 P4HB PALS1 PAOX PCBP1 PDCD6 PDLIM1 PDLIM5 PDP1 PELI1 PGAM1 PHACTR4 PHLDA1 PIK3IP1 PKP1 PLA2G4E PLAU PLAUR PLBD1 PLCXD1 PLEKHN1 PLSCR1 PMAIP1 PNRC1 PNRC2 PPARD PPIB PPIF PPL PPP1R11 PPP1R13L PRDM1 PRELID3B PRKCH PRR13 PRR9 PRRG4 PRSS8 PSMD2 PTBP3 PTGR1 PTPN12 PTPN13 QSOX1 RAB11A RAB1A RAB31 RAB5A RAB5IF RABAC1 RALY RANBP9 RAP2B RASGEF1B RASSF7 RBBP6 RBFOX2 RBM10 RBM3 RBMS1 RBPMS RESF1 RFLNB RGS12 RGS19 RGS20 RHBDL2 RHCG RHOC RHOD RHOG RIOK3 RIT1 RNASE7 RNF222 RNF223 RNF39 RNH1 RPL27A RPL28 RPLP2 RRAS2 RRBP1 RYBP S100A8 S100A9 SAMD9 SAT1 SBSN SCNN1D SDCBP SDCBP2 SDHA SDR9C7 SEC61B SELENOT SEMA3C SERP1 SERPINB1 SERPINB2 SERPINB7 SERPINB8 SERTAD1 SFT2D2 SH3BGRL3 SH3PXD2A SIRPA SLC12A6 SLC20A2 SLC31A2 SLC44A2 SLFN5 SLK SLPI SMTN SNX9 SOAT1 SOCS1 SOD2 SPATS2L SPCS3 SPOCD1 SPRR1A SPRR1B SPRR2A SPRR2B SPRR2D SPRR2E SPRR2G SPRY2 SPSB1 SREK1IP1 SRSF5 SSR3 ST14 ST3GAL1 ST3GAL6 STAP2 STC2 STEAP4 STK24 STK38L STRIP2 STX5 SULT2B1 TALDO1 TAX1BP3 TENT5B TGFA TGFB1 TGFB1I1 TGM1 TIMP1 TJP2 TMEM40 TMEM54 TMOD3 TMPRSS11D TNFAIP3 TNIP2 TNNT1 TOLLIP TOP1 TOR1AIP2 TPM4 TPMT TPT1 TRADD TRAF1 TRIM47 TRPV3 TSC22D2 TSC22D4 TSG101 TTC39A TTC9 TUBB6 TUG1 TUT7 TXNL1 TYMP UBA1 UBE2D3 UBE2H UBL3 UFM1 UGCG UPP1 USP2 USP38 USP6NL VAMP8 VMP1 VOPP1 VPS29 VPS4B WASL WDR1 WFDC5 YOD1 YPEL5 YWHAH ZDHHC12 ZDHHC13 ZDHHC21 ZNF185 ZNF207 ZNF655 ZYX

Column: NIHMS1746304-supplement-3.xlsx-nBCC3_Cluster7_markers-gene
Caption: toward SCC transcriptomic enrichment (Figure 2B). Among BCC-RMpos clusters, cluster 3 (1058 top-enriched genes; **Table S2**)
Genes (146): ABCA12 ABLIM1 ACOT7 ACP7 ALDH3B2 ANKRD22 AQP3 ARID5B ATOX1 BLVRB BNIP3L BNIPL CALB2 CALM1 CALML5 CARD18 CD24 CDA CEBPA CEBPB CERS3 CITED2 CLDN4 CLMP CLTB CSTB CTNNBIP1 CTSA CTSB CYB5R2 DAAM1 DCTN3 DDAH2 DEDD2 DEFB1 DMKN DRAP1 DSTN DUSP1 DUSP22 DYNLRB1 EBP ELF3 ELOVL4 ENDOU EPN3 FABP5 FUT3 GNA15 GRHL1 GRHL3 HBEGF HMOX2 HSD17B2 IL33R KCNK1 KDM7A KLC3 KLF3 KLF4 KLK10 KLK11 KLK5 KLK6 KLK7 KRT1 KRT16 KRT17 KRT23 KRT6A KRT6B KRT79 KRT80 KRTDAP LAD1 LGALS7B LYPD3 MAP7D1 MBOAT2 MCUR1 MEAF6 MFGE8 MLLT11 MPHOSPH6 MPST MPZL2 MPZL3 MUCL1 NCF2 NDRG2 NUPR1 OSBPL2 PHLDA2 PHLDA3 PLA2G2F PLIN3 PPDPF PRDM1 PRSS22 PRSS3 PSMB6 PSMD8 PWWP3B RAB10 RAB25 RAET1G RARG REEP4 RHOD RHOF RHOV RNF222 RTCB S100A14 S100A16 S100A7 S100A8 S100A9 S100P SACK1C SCNN1D SDC1 SDR9C7 SERINC2 SH3GL1 SLC25A5 SPRR1A SPRR1B SQOR STK17A SULT2B1 TGM1 TM4SF1 TMEM40 TMEM45A TMEM45B TMEM79 TMPRSS4 TMSB10 TUBA4A TUBB2A TXN UBB UCHL3 ZFP36 ZNF703

Column: NIHMS1746304-supplement-3.xlsx-nBCC8_Cluster0_markers-Unnamed_0; NIHMS1746304-supplement-3.xlsx-nBCC8_Cluster0_markers-gene
Caption: toward SCC transcriptomic enrichment (Figure 2B). Among BCC-RMpos clusters, cluster 3 (1058 top-enriched genes; **Table S2**)
Genes (53): ADAMTS1 ADM ADRB2 AREG C1QBP CA2 CDC42EP1 CLDN1 CYB5R1 DDX21 EDN1 EIF3E FGFBP1 FST GJB3 HES1 IL20 IL33R KCNK1 KLC3 KLF4 KRT6A LIMA1 LSM7 MAL2 MGST1 MRPS6 MT-ND2 MT-ND3 MYC NOP16 NPM1 NRG1 NUCLEOLIN PLAUR PPA1 PPIA PTPRE RAN RPL14 RPL22L1 RPL4 RPS21 SACK1C SERBP1 SERPINB2 SERPINB5 SH3BGRL3 SLC38A2 SPATS2L TACSTD2 TIMM13 TOMM40

Column: NIHMS1746304-supplement-3.xlsx-nBCC8_Cluster2_markers-Unnamed_0
Caption: toward SCC transcriptomic enrichment (Figure 2B). Among BCC-RMpos clusters, cluster 3 (1058 top-enriched genes; **Table S2**)
Genes (445): ABCA12 ABHD17C ABHD5 ACOX1 ACTB ADAM10 ADGRF1 ADIRF AFDN AFF4 AHNAK AKIRIN2 ALDH1A3 ALDOA ANKRD22 ANXA1 ANXA11 APOBEC3A AQP3 ARAP2 ARF6 ARHGAP23 ARHGAP5 ARHGEF35 ARL5B ARL8B ARLN ARPC1A ARPC3 ARRDC4 ATP11B ATP2B4 BCL10 BDH1 BICDL2 BLZF1 BMAL2 BNIP3L BNIPL BTG1 BZW1 C15orf62 C1orf116 C1orf74 C6orf132 CALM1 CALML3 CALML5 CAMSAP1 CAP1 CAPN1 CARD18 CARHSP1 CAST CASZ1 CBX6 CCNG2 CD24 CD68 CDC42 CDC42SE1 CDH1 CDKN1A CDKN2B CEACAM1 CEBPA CERS3 CFLAR CHIC2 CITED2 CLDN11 CLDN4 CLDND1 CLTB CNFN CNOT2 COL6A1 COL6A2 CPEB4 CRB3 CRCT1 CSNK1A1 CST6 CSTA CSTB CTNNBIP1 CTNND1 CTSB CTSL CTTNBP2NL CWH43 CYB5R2 CYTH1 DAAM1 DCUN1D3 DDIT4 DEDD2 DEFB1 DENND2C DIAPH1 DMKN DNAJB6 DNAJC5 DRC9 DSC2 DSC3 DSG1 DSG3 DSP DUOXA1 EHD4 EHF EIF4G2 ELF3 ELK3 ELOVL1 ELOVL4 ELOVL7 EMP1 EMP2 EPHA2 EPHB3 EPHX3 EPS8L2 ERBB3 ERBIN ERO1A ESRP1 ETHE1 F11R FABP5 FAM110C FAM43A FBLIM1 FBRS FEM1B FOXN2 FOXO3 FTL GAS7 GGCT GIPC1 GJB2 GJB5 GK GLTP GNA15 GNAI3 GOLGA7B GPAT3 GPRC5A GRB7 GRHL1 GRHL3 GRPEL2 GSDMC H1-0 H3-3B HBEGF HBP1 HCAR2 HCAR3 HDAC1 HEBP2 HECTD1 HIGD1A HK2 HMG20B HMOX1 HOPX HPSE HR HSD17B2 HSPB1 IER2 IFI27 IL1R2 IL1RN IL36G IL36RN IL6ST INAVA IPPK IRF2BP2 IRF6 ISG20 ITGA2 ITGB1BP1 ITPKC ITSN2 IVL JPT1 JUP KCNK15 KCNK6 KIF13B KIFC3 KLF3 KLF5 KLK10 KLK11 KLK5 KLK6 KLK7 KLK8 KRT16 KRT17 KRT6B KRT80 KRTDAP LCE3D LCE3E LDAF1 LENG8 LGALS7B LMO7 LPIN1 LRP10 LSR LY6D LYPD3 LYPD5 LYRM1 MAB21L4 MAFB MALL MAP1LC3B MAP3K8 MAP4K4 MAP7D1 MAPK13 MARCKSL1 MBOAT2 MED8 METRNL MFSD12 MINDY2 MOB2 MPST MPZL2 MPZL3 MT-CO2 MXD1 MYO1E MYO5B MYO6 MYO9B NDEL1 NDRG1 NDRG2 NDUFA12 NECTIN1 NECTIN2 NECTIN4 NFATC3 NIBAN2 NPC1 NPEPPS NRBF2 NUCB2 NUP50 NUPR1 OAF OCLN OSBPL2 OSMR OVOL1 OXSR1 PAFAH1B1 PARD6B PCBP1 PCDH1 PERP PGAM1 PHACTR4 PHLDA2 PHLDB3 PI3 PIM1 PITX1 PKP1 PLA2G4E PLCXD1 PLEKHN1 PLIN3 PNLIPRP3 PNP PNRC1 PPARD PPIF PPL PPP1CA PPP1CB PPP4C PPP4R1 PRDM1 PRELID3B PRNP PRRG4 PRSS22 PRSS3 PRSS8 PTBP3 PTGR1 PTPN12 RAB10 RAB11A RAB11FIP1 RAB1A RAB31 RAB38 RAB5A RAB5IF RALBP1 RALGPS2 RANBP9 RAP2B RBBP6 RBM47 RCOR1 REEP4 RESF1 RGS12 RHBDL2 RHCG RHOC RHOD RHOG RHOV RIOK3 RIT1 RNASE7 RNF11 RNF149 RNF222 RNF223 RNF39 RORA RRBP1 RYBP S100A11 S100A7 S100A8 S100A9 SBSN SCNN1D SDCBP2 SDHA SDR16C5 SDR9C7 SEC14L1 SELENOT SEMA7A SERINC2 SERPINB1 SERPINB3 SERPINB4 SH3GL1 SIPA1L2 SKIL SLC44A2 SLC5A1 SLK SLPI SMIM5 SMTN SNX9 SPINT1 SPINT2 SPRR1A SPRR1B SPRR2A SPRR2D SPRR2E SPTLC2 SREK1IP1 SRSF5 ST14 ST3GAL1 STEAP4 STK24 STK38L STRIP2 STRN SUB1 SULT2B1 SYNJ2 TEAD3 TFAP2C TGFA TGFB1 TGM1 TINCR TJP1 TJP2 TM4SF1 TMCC3 TMEM154 TMEM40 TMEM45B TMEM54 TMEM79 TMOD3 TMPRSS11D TMPRSS13 TMPRSS4 TMSB10 TNIP1 TOP1 TOR1AIP2 TPT1 TRIM16 TRIP10 TRPV3 TSC22D4 TTC39A TTC9 TUBB6 TUT7 TYMP UBALD2 UBB UBE2D3 UBE2F UBE2G1 UBE2H UGCG VAMP8 VCP VMP1 VNN1 WASF2 WASL WFDC5 WIPI2 WSB1 YAP1 YPEL3 YPEL5 ZBTB43 ZDHHC21 ZFAND5 ZFP36 ZNF185 ZNF750

Column: NIHMS1746304-supplement-3.xlsx-nBCC8_Cluster2_markers-gene
Caption: toward SCC transcriptomic enrichment (Figure 2B). Among BCC-RMpos clusters, cluster 3 (1058 top-enriched genes; **Table S2**)
Genes (453): ABCA12 ABHD17C ABHD5 ACOX1 ACTB ADAM10 ADGRF1 ADIRF AFDN AFF4 AHNAK AKIRIN2 ALDH1A3 ALDOA ANKRD22 ANXA1 ANXA11 APOBEC3A AQP3 ARAP2 ARF6 ARHGAP23 ARHGAP5 ARHGEF35 ARL5B ARL8B ARLN ARPC1A ARPC3 ARRDC4 ATP11B ATP2B4 BCL10 BDH1 BICDL2 BLZF1 BMAL2 BNIP3L BNIPL BTG1 BZW1 C15orf62 C1orf116 C1orf74 C6orf132 CALM1 CALML3 CALML5 CAMSAP1 CAP1 CAPN1 CARD18 CARHSP1 CAST CASZ1 CBX6 CCNG2 CD24 CD68 CDC42 CDC42SE1 CDH1 CDKN1A CDKN2B CEACAM1 CEBPA CERS3 CFLAR CHIC2 CITED2 CLDN1 CLDN4 CLDND1 CLTB CNFN CNOT2 COL6A1 COL6A2 CPEB4 CRB3 CRCT1 CSNK1A1 CST6 CSTA CSTB CTNNBIP1 CTNND1 CTSB CTSL CTTNBP2NL CWH43 CYB5R2 CYTH1 DAAM1 DCUN1D3 DDIT4 DEDD2 DEFB1 DENND2C DIAPH1 DMKN DNAJB6 DNAJC5 DRC9 DSC2 DSC3 DSG1 DSG3 DSP DUOXA1 EHD4 EHF EIF4G2 ELF3 ELK3 ELOVL1 ELOVL4 ELOVL7 EMP1 EMP2 EPHA2 EPHB3 EPHX3 EPS8L2 ERBB3 ERBIN ERO1A ESRP1 ETHE1 F11R FABP5 FAM110C FAM43A FBLIM1 FBRS FEM1B FOXN2 FOXO3 FTL GAS7 GGCT GIPC1 GJB2 GJB3 GJB5 GK GLTP GNA15 GNAI3 GOLGA7B GPAT3 GPRC5A GRB7 GRHL1 GRHL3 GRPEL2 GSDMC H1-0 H3-3B HBEGF HBP1 HCAR2 HCAR3 HDAC1 HEBP2 HECTD1 HES1 HIGD1A HK2 HMG20B HMOX1 HOPX HPSE HR HSD17B2 HSPB1 IER2 IFI27 IL1R2 IL1RN IL33R IL36G IL36RN IL6ST INAVA IPPK IRF2BP2 IRF6 ISG20 ITGA2 ITGB1BP1 ITPKC ITSN2 IVL JPT1 JUP KCNK1 KCNK6 KIF13B KIFC3 KLF3 KLF5 KLK10 KLK11 KLK5 KLK6 KLK7 KLK8 KRT16 KRT17 KRT6A KRT6B KRT80 KRTDAP LCE3D LCE3E LDAF1 LENG8 LGALS7B LMO7 LPIN1 LRP10 LSR LY6D LYPD3 LYPD5 LYRM1 MAB21L4 MAFB MALL MAP1LC3B MAP3K8 MAP4K4 MAP7D1 MAPK13 MARCKSL1 MBOAT2 MED8 METRNL MFSD12 MINDY2 MOB2 MPST MPZL2 MPZL3 MT-CO2 MXD1 MYO1E MYO5B MYO6 MYO9B NDEL1 NDRG1 NDRG2 NDUFA12 NECTIN1 NECTIN2 NECTIN4 NFATC3 NIBAN2 NPC1 NPEPPS NRBF2 NUCB2 NUP50 NUPR1 OAF OCLN OSBPL2 OSMR OVOL1 OXSR1 PAFAH1B1 PARD6B PCBP1 PCDH1 PERP PGAM1 PHACTR4 PHLDA2 PHLDB3 PI3 PIM1 PITX1 PKP1 PLA2G4E PLAUR PLCXD1 PLEKHN1 PLIN3 PNLIPRP3 PNP PNRC1 PPARD PPIF PPL PPP1CA PPP1CB PPP4C PPP4R1 PRDM1 PRELID3B PRNP PRRG4 PRSS22 PRSS3 PRSS8 PTBP3 PTGR1 PTPN12 PTPRE RAB10 RAB11A RAB11FIP1 RAB1A RAB31 RAB38 RAB5A RAB5IF RALBP1 RALGPS2 RANBP9 RAP2B RBBP6 RBM47 RCOR1 REEP4 RESF1 RGS12 RHBDL2 RHCG RHOC RHOD RHOG RHOV RIOK3 RIT1 RNASE7 RNF11 RNF149 RNF222 RNF223 RNF39 RORA RRBP1 RYBP S100A11 S100A7 S100A8 S100A9 SBSN SCNN1D SDCBP2 SDHA SDR16C5 SDR9C7 SEC14L1 SELENOT SEMA7A SERINC2 SERPINB1 SERPINB3 SERPINB4 SH3BGRL3 SH3GL1 SIPA1L2 SKIL SLC44A2 SLC5A1 SLK SLPI SMIM5 SMTN SNX9 SPINT1 SPINT2 SPRR1A SPRR1B SPRR2A SPRR2D SPRR2E SPTLC2 SREK1IP1 SRSF5 ST14 ST3GAL1 STEAP4 STK24 STK38L STRIP2 STRN SUB1 SULT2B1 SYNJ2 TACSTD2 TEAD3 TFAP2C TGFA TGFB1 TGM1 TINCR TJP1 TJP2 TM4SF1 TMCC3 TMEM154 TMEM40 TMEM45B TMEM54 TMEM79 TMOD3 TMPRSS11D TMPRSS13 TMPRSS4 TMSB10 TNIP1 TOP1 TOR1AIP2 TPT1 TRIM16 TRIP10 TRPV3 TSC22D4 TTC39A TTC9 TUBB6 TUT7 TYMP UBALD2 UBB UBE2D3 UBE2F UBE2G1 UBE2H UGCG VAMP8 VCP VMP1 VNN1 WASF2 WASL WFDC5 WIPI2 WSB1 YAP1 YPEL3 YPEL5 ZBTB43 ZDHHC21 ZFAND5 ZFP36 ZNF185 ZNF750

Column: NIHMS1746304-supplement-3.xlsx-nBCC8_Cluster5_markers-Unnamed_0
Caption: toward SCC transcriptomic enrichment (Figure 2B). Among BCC-RMpos clusters, cluster 3 (1058 top-enriched genes; **Table S2**)
Genes (281): ACOT9 ACTG1 ACTR3 ADAM8 ADK AKAP12 AKR1C1 AMOTL1 AMOTL2 ANKRD37 ANTXR2 ANXA2 ANXA3 ANXA5 ANXA7 AP2B1 APLP2 ARF4 ARG2 ARPC2 ARPC5L ATG101 ATP13A3 ATP1B3 ATP2B1 ATP6AP2 ATXN1 B4GALT1 BASP1 BAZ1A BIRC2 BLCAP BNIP3 BUB3 C6orf141 CAB39 CALM2 CAPN2 CAPZA1 CARD19 CASP3 CASP4 CCDC50 CCDC71L CCL27 CCN1 CD164 CD40 CD44 CD47 CD63 CDCP1 CDK6 CFAP251 CFL1 CHMP1B CHST2 CKS2 CLIC1 CLMB CMAS CMTM3 CNN2 CORO1C CSRP2 CYP27B1 DAPK3 DDX27 DHRS7 DLL1 DLX2 DOCK5 DPM1 DSE DUSP11 EHD1 EIF6 ELL2 ELOC ENO1 EPB41L3 ERCC1 ERRFI1 ETS1 ETS2 FAM107B FAM177A1 FAM89A FAT1 FERMT1 FGD6 FGFR1OP2 FKBP1A FLNB FRMD4B FRMD6 FXYD5 GALNT6 GAPDH GLIPR1 GLO1 GLRX3 GMFB GOLT1B GSK3B GUK1 HAS3 HEPHL1 HLA-B HLA-C HRH1 HSPA5 IFNK IGFBP3 IL13RA2 IL33 ILK IRX4 ITGA6 JMJD6 JUNB KCNK12 KCTD9 KRR1 LAMA3 LAMB3 LAMC2 LARP6 LDHA LGMN LRRC8C LUZP1 LY6K MANF MBP MCL1 MED10 MGLL MMP1 MMP10 MMP3 MOB1A MORF4L1 MPZL1 MSN MT-ATP6 MT-CO1 MT-CO3 MT-CYB MT-ND1 MT-ND4 MT-ND5 MYD88 MYDGF MYH9 MYL12A MYL12B MYL6 MYO10 MYO1B NAV3 NDFIP2 NDUFB4 NECAP2 NIBAN1 NT5E ODC1 PAIP2 PAK2 PANX1 PARP1 PCDH7 PDCD10 PDCD6 PDLIM1 PDLIM2 PFKFB3 PFN1 PGK1 PHLDA1 PHLDB2 PJA1 PLAU PLEK2 PLIN2 PMEPA1 POMP PPIB PPP1R18 PRRC2C PSMA7 PSMB7 PSMD2 PTK2 PTPN1 PTPN13 PTPRK PXN PYGL RAB22A RAB2A RAB7A RAC2 RAE1 RALA RALY RAP1B RFLNB RRAS2 SACK1A SAP30BP SAT1 SDCBP SEC61G SELENOS SEMA4B SERINC3 SERP1 SERPINB11 SERPINB8 SFN SH2D3A SH3GLB1 SH3PXD2A SLC16A1 SLC25A37 SLC2A1 SLC7A2 SLCO4A1 SOCS1 SOCS2 SOX15 SPCS2 SPCS3 SPOPL SPSB1 SSR2 STK17A SUMO1 TAGLN2 TGFBR1 TIPRL TLE5 TLN1 TMBIM6 TMED5 TMEM158 TMEM165 TMEM50A TMSB4X TNFAIP3 TNFAIP8 TNIP2 TNNT1 TOMM34 TPBG TPD52L2 TPI1 TPM3 TPM4 TPMT TPSG1 TRAF1 TRAF4 TRAM1 TRIB1 TUBA4A TUBB4B TXN TXNRD1 UAP1 UBE2L3 UPP1 VASP VEGFA VOPP1 WDR1 WNT7B YWHAB YWHAQ ZNF281

Column: NIHMS1746304-supplement-3.xlsx-nBCC8_Cluster5_markers-gene
Caption: toward SCC transcriptomic enrichment (Figure 2B). Among BCC-RMpos clusters, cluster 3 (1058 top-enriched genes; **Table S2**)
Genes (408): ACOT9 ACTB ACTG1 ACTR3 ADAM8 ADIRF ADK ADM ADRB2 AKAP12 AKR1C1 ALDOA AMOTL1 AMOTL2 ANKRD37 ANTXR2 ANXA2 ANXA3 ANXA5 ANXA7 AP2B1 APLP2 AQP3 AREG ARF4 ARG2 ARID5B ARL4A ARPC1B ARPC2 ARPC3 ARPC5 ARPC5L ATG101 ATP13A3 ATP1B3 ATP2B1 ATP6AP2 ATXN1 B4GALT1 BASP1 BAZ1A BCL10 BDH1 BIRC2 BLCAP BNIP3 BNIP3L BTG1 BTG3 BUB3 BZW1 C6orf141 CAB39 CALM1 CALM2 CAP1 CAPN2 CAPZA1 CARD19 CASP3 CASP4 CCDC50 CCDC71L CCL27 CCN1 CD164 CD40 CD44 CD47 CD63 CD99 CDC42 CDCP1 CDK6 CFAP251 CFL1 CFLAR CHIC2 CHMP1B CHMP2B CHST2 CIB1 CKS2 CLIC1 CLMB CMAS CMTM3 CNN2 COL17A1 CORO1C CSRP2 CYB5R1 CYP27B1 DAPK3 DDIT4 DDX27 DHRS7 DLL1 DNAJB6 DOCK5 DPM1 DRC9 DSE DST DUSP1 DUSP10 EDN1 EHD1 EHD4 EHF EIF4G2 EIF5 EIF6 ELK3 ELL2 ELOC ENO1 EPB41L3 EPHA2 ERCC1 ERRFI1 ETS1 ETS2 FAM107B FAM110C FAM177A1 FAM89A FAT1 FBLIM1 FERMT1 FGD6 FGFBP1 FGFR1OP2 FHL2 FKBP1A FLNB FRMD4B FRMD6 FSCN1 FXYD5 GALNT6 GAPDH GJB3 GJB5 GLIPR1 GLO1 GLRX3 GMFB GNA15 GOLT1B GSK3B GUK1 HAS3 HBEGF HCAR2 HCAR3 HEPHL1 HLA-B HLA-C HLA-E HMG20B HNRNPA2B1 HRH1 HSPA5 IER2 IFI27 IFNK IGFBP3 IL13RA2 IL1R2 IL1RN IL20 IL24 IL33 ILK IRF6 IRX4 ISG20 ITGA2 ITGA6 ITGB1 ITGB1BP1 JAG1 JMJD6 JPT1 JUNB KCNK1 KCTD9 KLF6 KRR1 LAMA3 LAMB3 LAMC2 LARP6 LDHA LGMN LIMA1 LRRC8C LSR LUZP1 LY6K MAFB MANF MAP2K3 MAP7D1 MAPRE1 MBP MCL1 MED10 MFSD12 MGLL MMP1 MMP10 MMP3 MOB1A MORF4L1 MPZL1 MRPS6 MSN MT-ATP6 MT-CO1 MT-CO2 MT-CO3 MT-CYB MT-ND1 MT-ND2 MT-ND3 MT-ND4 MT-ND5 MTSS1 MYD88 MYDGF MYH9 MYL12A MYL12B MYL6 MYO10 MYO1B NAV3 NDFIP2 NDRG1 NDUFB4 NECAP2 NIBAN1 NRG1 NT5E OCIAD2 ODC1 PAIP2 PAK2 PANX1 PARP1 PCDH7 PDCD10 PDCD6 PDLIM1 PDLIM2 PFKFB3 PFN1 PGK1 PHLDA1 PHLDA2 PHLDB2 PJA1 PKM PLAU PLAUR PLEK2 PLIN2 PLIN3 PMAIP1 PMEPA1 PNP PNRC1 PNRC2 POMP PPIB PPIF PPP1R15A PPP1R18 PPP4C PRELID3B PRRC2C PRSS3 PSMA7 PSMB7 PSMD2 PTK2 PTPN1 PTPRE PTPRK PXN PYGL RAB22A RAB2A RAB31 RAB7A RAC2 RAE1 RALA RALY RAP1B RESF1 RFLNB RGS12 RHOC RHOG RND3 RRAS2 RRBP1 S100A11 SACK1A SAP30BP SAT1 SDCBP SDCBP2 SDHA SEC61G SELENOS SEMA4B SERINC3 SERP1 SERPINB1 SERPINB2 SERPINB8 SFN SH2D3A SH3BGRL3 SH3GLB1 SH3PXD2A SLC16A1 SLC25A37 SLC2A1 SLC38A2 SLC7A2 SLCO4A1 SMTN SNAI2 SNX9 SOCS1 SOCS2 SOX15 SPCS2 SPCS3 SPOPL SPSB1 SREK1IP1 SRGAP1 SSR2 SSR3 ST3GAL1 STK17A SUMO1 TAGLN2 TES TGFA TGFBR1 TGIF1 TIPRL TLE5 TLN1 TMBIM6 TMED5 TMEM158 TMEM165 TMEM40 TMEM50A TMPRSS11D TMSB10 TMSB4X TNFAIP3 TNFAIP8 TNIP2 TNNT1 TOMM34 TPBG TPD52L2 TPI1 TPM3 TPM4 TPMT TRAF1 TRAF4 TRAM1 TRIB1 TSC22D1 TUBA1B TUBA4A TUBB4B TUBB6 TXN TXNDC17 TXNRD1 TYMP UAP1 UBE2D3 UBE2L3 UPP1 VASP VCP VEGFA VOPP1 WDR1 WNT7B YWHAB YWHAQ ZNF281
